Paper: PMC10853200
Source: Rummagene, which extracts columns of genes from supplementary tables. Genes are given as human symbols even where the study used another organism, and not in the table's order.

Column: 41467_2024_45366_MOESM5_ESM.xlsx-Supple_data10_Tumor_metab_genes-Differential_expressed_genes_was_performed_using_the_DESeq2_R_package_and_the_results_included_p-value; 41467_2024_45366_MOESM6_ESM.xlsx-Fig1f-gene_name
Genes (149): ACACA, ACSM1, ALDH3A2, EHHADH, PCCA, SUCLG2, UGT2B28, UGT2A1, GNMT, HAO2, CYP4A11, ALDH5A1, SUCLA2, ADH4, ALDH2, UGT2B10, ACSM2A, ACAA2, UGT1A6, ACSL1, AFMID, UGT1A1, HIBCH, ACSS3, CS, UGT2B4, ADH1B, PIPOX, BDH1, CYP4A22, ACADS, UGT2A3, ACACB, HMGCS1, ACAT1, HADH, ACAA1, MTHFD1L, ADH5, PHGDH, HAO1, GAMT, PDHB, SRR, CPT1A, ECHS1, PDHA2, AOC2, AKR1B10, HADHA, ACOX3, LDHC, CHDH, GRHPR, MCEE, ADH1C, MAOA, MDH2, ADH7, SHMT2, ADH6, ACSM5, PSAT1, ACADL, GLYCTK, MIOX, ACAT2, ALDH1B1, ADH1A, AACS, CPT1B, UGT1A5, ALAS1, ABAT, UGT1A3, ECI1, PDHA1, UGT1A7, UGT2B7, ACSM4, UGT2B11, ACSL4, GAD2, PGP, SUCLG1, ACSS1, MTHFD2L, HADHB, UGT2B15, ACADVL, AGXT, ALDH9A1, OXCT2, UGDH, MLYCD, ACSL3, MAOB, CBS, HMGCL, AGXT2, UGT1A10, AOC3, GAD1, PSPH, DLD, LDHAL6A, SARDH, ALAS2, ACOX1, ALDH7A1, UGT1A4, HMGCS2, UGT2B17, MTHFD1, GLDC, GCAT, BDH2, ACSL5, BHMT, ACSM3, GATM, HYI, ALDH6A1, ACO2, SDS, AMT, GCDH, ECI2, CPT1C, L2HGDH, UGT1A9, MTHFD2, ACADSB, OXCT1, CPT2, LDHA, LDHAL6B, LDHB, ACO1, PCCB, DMGDH, ACADM, DAO, CTH, SHMT1, UGT1A8, ACSL6, MDH1, ACSS2

Column: 41467_2024_45366_MOESM5_ESM.xlsx-Supple_data12_TDS_metab_genes-Differential_expressed_genes_was_performed_using_the_DESeq2_R_package_and_the_results_included_p-value; 41467_2024_45366_MOESM6_ESM.xlsx-Fig1g-gene_name
Genes (371): ACYP1, PHGDH, POLR2A, ACOX3, DCTD, ACSL6, ALAS2, CAD, UGT1A7, TYMS, ACAA1, GLUD2, ALDH1A2, PDHA2, RDH16, AKR1B1, NME2, POLR3B, HAGH, SUCLG1, PLPP3, DHRS4, POLR2J, UCK2, AOC2, NOS1, NT5E, NAGS, POLR3F, PIPOX, DHRS4L2, SDS, SMS, ALDH1A1, PNPT1, NUDT2, UGT1A5, CANT1, POLR2I, POLR1C, TK2, DPYD, CNDP1, CYP3A5, TXNRD2, ACOX1, DUT, BDH1, DPYS, GPAT3, ACSL1, NT5C3A, NT5C1B, LDHAL6A, ENTPD4, CPT1B, CYP3A43, MBOAT2, ACSL3, ACADS, EHHADH, HMGCS2, DGKA, UGT1A6, GPAT4, PNLIPRP1, RRM2B, AZIN2, ACSS2, POLR2C, NME1, ME2, LIPC, CKMT2, ASS1, CYP3A7, POLR2J3, ALDH3A2, GLO1, ENTPD5, DGKE, OXCT1, AGXT2, CYP2C9, LDHA, ECHS1, ODC1, GOT2, ALDH1B1, MAOB, AACS, RDH11, LDHC, ALDH6A1, POLR3K, POLA2, ECI1, PYCR3, MGLL, DGKG, PSAT1, PYCR1, NOS3, GLA, CYP3A4, AGXT, NT5C2, POLD1, CPT1A, POLR2K, AWAT2, UCKL1, UGT1A4, HIBCH, AKR1A1, RDH12, HADH, NT5C, ACSL4, P4HA3, AOC3, DLAT, HMGCL, UGT2B4, MDH1, MLYCD, LIPG, GAD2, DAO, HMGCS1, BCO1, UGT2B7, ALDH7A1, SAT2, NME5, ACSL5, ACACB, ACSM4, RRM2, CYP4A11, UPP1, CKB, CKMT1B, CPT1C, PLPP2, POLR2G, DGKH, PRIM2, DGKB, SUCLG2, RDH5, POLR3GL, NME3, ACADSB, CEL, DGAT1, PCCB, UGT2A3, TYMP, ITPA, TXNRD1, UPP2, SHMT2, ACY1, OAT, POLR3G, DHRS9, PRIM1, GLS2, RETSAT, ACADL, NME7, LDHB, GPAM, UGT1A1, ENTPD3, CYP26B1, PKM, GAD1, ADH5, ACADVL, ACSS3, UGT2B17, UGT1A9, POLA1, RPE65, GPAT2, ALDH5A1, HADHA, ACSM1, POLE3, AK3, PKLR, PCK1, POLR1D, AGMAT, DMGDH, GLDC, ALDH18A1, CYP4A22, POLR2E, DGKI, PNPLA4, DGKD, NME1-NME2, MBOAT1, GATM, GOT1, ACYP2, PDHB, POLR1A, ADH1A, NME4, ACAA2, ENTPD1, POLR2H, GLUL, LAP3, GRHPR, PNP, LCLAT1, TKFC, PNPLA3, CDA, LIPF, ACSM2A, CYP2A6, SRM, CYP26A1, CHDH, AGPAT4, POLR1B, PRODH2, GNMT, ADH1C, ADH4, AMD1, LDHD, RDH8, POLR3D, ACAT2, GCDH, CYP2A13, DLD, OXCT2, ENTPD6, ARG1, CTH, ABAT, UGT2B11, PLPP1, HAGHL, CYP2C18, NME6, AKR1B10, POLR2B, POLR3H, ME1, RDH10, P4HA1, UCK1, CKMT1A, NT5M, POLR2J2, PC, ACAT1, POLR2F, MDH2, DGAT2, POLD2, PCCA, GK, LRAT, UPRT, LPL, PSPH, SUCLA2, AGPAT3, POLR2L, SRR, ACACA, ENTPD8, OTC, DHRS3, CBS, ACADM, DTYMK, POLE2, CTPS2, L2HGDH, NOS2, POLD3, UGT1A8, ADH1B, POLE, CMPK1, UGDH, PYCR2, BDH2, PDHA1, SARDH, CYP2C8, GLYCTK, CYP26C1, ACSM5, PRODH, GLUD1, ECI2, UGT2B15, POLD4, AOC1, UGT2B28, CKM, ALAS1, ALDH9A1, POLR2D, POLE4, MIOX, UPB1, UGT1A3, PCK2, ADH7, POLR3C, SAT1, UMPS, UGT2A1, NT5C1A, DCK, MAOA, CYP1A1, CMPK2, CPT2, POLR3A, ARG2, GLS, BHMT, LDHAL6B, GK2, ALDH2, GCAT, DGKQ, RRM1, UGT2B10, TK1, PNLIP, P4HA2, MCEE, ALDH4A1, UGT1A10, AGK, CYP1A2, ACOT12, HADHB, AGPAT2, AMT, DGKZ, ACSS1, CPS1, CYP2C19, ME3, ACSM3, DHODH, GAMT, CYP2A7, ADH6, ASL, CYP2B6, SHMT1, POLR1E, CTPS1, AGPAT1

Column: 41467_2024_45366_MOESM6_ESM.xlsx-Fig2a-gene_name; 41467_2024_45366_MOESM6_ESM.xlsx-Fig2b-g-Fig_2b; 41467_2024_45366_MOESM6_ESM.xlsx-Fig2b-g-Fig_2c
Genes (23): PHGDH, SFXN3, FOLH1, MTHFD1, PSPH, MTHFD2, ALDH1L1, FOLR2, SLC1A4, SHMT1, ALDH1L2, DHFR, MTHFD1L, MTHFD2L, SHMT2, MTFMT, SLC1A5, SFXN2, PSAT1, FOLR1, TYMS, MTHFR, SFXN1

Column: 41467_2024_45366_MOESM6_ESM.xlsx-Fig3g-gene_name; 41467_2024_45366_MOESM6_ESM.xlsx-Fig3h-gene_name
Genes (812): PLAAT4, SFN, OGT, HEG1, ADGRF5, DNAJA1, FRMD3, SDC4, RETREG2, SLC20A1, HLA-DQA2, CXCL8, WSB1, NPW, TRIB1, CD47, ARMCX2, MIDN, MIF, MICOS13, SOD2, PLPP3, LTBP3, TMPRSS4, CRIM1, IVD, PDK4, EMP2, SSPN, NME1, SLPI, GTF2I, ORMDL3, TMSB4X, EFHD2, TSPAN3, NAV2, RPS15, SLC22A17, C1orf116, RPLP0, TREM1, DPP7, ITGA9, ZNF638, CANX, RRAS, ISLR, CEBPD, ATP5MK, CDKN2B, SFPQ, LGALS3, INHBB, PBXIP1, NRIP1, PTPRS, FTH1, WFDC2, IKZF2, ZNF483, OAS1, UST, EFNA1, PFN1, VSTM4, S100A14, RNASET2, TXN, RNF146, ZFHX3, MT2A, CXCL17, LRRK2, DDX17, RPL3, HSPA1A, ATP11A, KMT2C, CTSD, ITGB4, TXNDC17, RPS21, GULP1, NR2F6, HHEX, MYO6, MEGF9, TSPYL1, TERF2IP, CFL1, P4HTM, CDKN2A, ARPC3, BTG1, HNRNPU, ANK3, ASH1L, METRNL, OCIAD2, MYADM, DDX3X, JPT1, HLA-DPA1, CHD2, TNC, GOLGA8B, RHBDD2, TCIM, TM4SF1, COX6B1, TIMP1, SEMA4A, SDC2, ITGB6, RND3, SLC25A29, GSTP1, PSMA7, GADD45B, TSHR, VEGFA, TUBB, AHNAK2, ARHGAP36, MYH14, LAMC2, COX5A, FN1, COPRS, FRMD4B, SCEL, LCN2, ZMAT1, NFAT5, PNP, STEAP4, AEBP2, SLC22A31, GLCCI1, STXBP6, NUFIP2, ZNRF1, NR4A3, TIMP2, MT-ATP8, MT-ND1, ZMIZ1, EHF, ELOB, MAOA, JUND, ATP5MC2, SALL1, MGLL, ZSCAN18, CTSA, SNX1, TMSB10, GAS6, MZT2B, VEGFC, GOLM2, BCL7C, ASXL1, FAM20A, TUBB3, MXD4, GJA1, ENG, PPP1R10, PERP, TGOLN2, LRP4, SLC39A10, NFIX, NRP2, SORD, EGR1, ALOX5, AFDN, PTMS, PTPRM, NT5C2, UBE2L6, HIGD2A, ERBB2, MGP, NFIA, EFEMP2, DDX24, NTRK2, IL1RN, METRN, SPARC, GSTO1, MGAT4C, HLA-C, CPE, LTBP4, HBEGF, ATP1B1, INTS6, RPL39, FAM114A1, S100A6, LCP1, RBM39, NOD1, FGFRL1, TSPAN1, ITGA2, RABAC1, SERTAD1, SEC61G, HM13, UTRN, MFAP2, DDIT4, CAPN2, EIF5, ATF7IP, PCSK1N, DUOX2, CERS4, ZFAND5, ARMCX3, PBX1, MAP3K1, DTX4, VIM, PPDPF, RAB27B, LDB1, FOS, SRSF9, NECTIN3, WDR86, CAPG, CITED1, PSMA6, ECE1, NECTIN2, HSP90AA1, PSMB9, KRT18, ISG15, TSC22D1, COL14A1, APOE, NIBAN2, RPS15A, RAD23B, UACA, SRSF2, AKAP13, HLA-DRA, NME3, AOPEP, TSTD1, CLIC1, HSPA1B, MT-ND2, DUSP14, NBL1, GSTM3, COL1A2, TAGLN2, CKB, KCNN4, ST3GAL1, PRPF8, INPP5J, TPD52L1, CCN2, SCPEP1, GOLGA4, ARC, FBXO7, FABP5, LCA5, SERPINE2, CRYGN, PBX3, DIRAS3, ADAMTS9, APP, BCL2L1, SMARCA1, ISG20, CSTB, HSP90B1, AFF1, KRT7, IFI6, KRT19, ZBTB7A, TG, IFITM3, CYBRD1, ARPC2, DHRS3, HEXIM1, HOPX, IFI30, GABRB2, TSPYL2, H2AX, RXRG, ST3GAL5, URI1, SPRING1, PAX8, ITGAV, SERF2, UNC5C, ANXA3, AKAP9, EID1, C1orf115, BHLHE41, LOX, CAMK2N1, ENTREP1, VEGFB, THRA, TNFRSF12A, IER5L, IFIT3, TUBB4B, SETX, EGR2, DSG2, RPS19, ID1, RYR1, LRATD1, KLF4, DPP4, ABI2, DAPK2, MUC1, SRSF5, ATF3, TENM1, SSBP2, SOX4, VASN, GAPDH, MARCKSL1, SF3B1, ZNRF2, DDX5, TESC, GPRC5B, IFT57, A1BG, COX6A1, POLR2A, ZCCHC12, CPVL, PLAAT3, OSBP, ARID4B, GGT5, C16orf89, PDIA3, ATP13A4, EIF2S2, SERPINA1, SERINC2, KMT2A, RBM25, CAPN1, CCN1, ELK3, ATP5F1E, PCM1, GNAS, CDC50B, FNDC1, CKLF, PLXNC1, MT-CO2, HLA-DPB1, TPST2, SYNGR2, MT-CO1, CTSC, RBM3, NMU, HLA-G, ALDOA, ZFP36, PLD3, ARPC1B, CRIP1, MXRA7, ECRG4, ARIH1, MLLT6, KLF6, FBXO32, RAN, NID2, EIF6, COXFA4L3, S100A4, SELENBP1, QPCT, YIF1A, NET1, YWHAZ, KLF5, PSME2, SLC26A4, NAB2, HLA-DRB1, PARD6B, MCTP2, NECTIN4, BCAM, TRAK2, ESAM, CTSZ, TNFSF10, AMOTL2, CDC42EP3, ATP8A1, PLEC, TMEM243, TCERG1L, UBA52, ADIRF, ITM2B, IL6ST, ENO1, CTBP2, RBPMS, JUN, VDAC2, MACF1, TPM4, EGFL7, RHOF, UPK3BL1, HLA-DQA1, CLDN4, NME2, PDE8B, FAM13A, HIPK2, GLRX, IGFBP5, KAT6B, PABPN1, LTBP2, ODC1, SCD5, DUOXA2, FBN1, BORCS7, H3-3B, CEBPB, ERF, RPS5, RARRES2, GSN, ADGRG1, LAMB3, TACSTD2, LAD1, MXRA8, G0S2, TGM2, B3GNT3, PDCD4, CAV1, MYH9, PER1, SF1, RPS7, SNX22, SLC44A1, PCSK2, FTL, S100A2, PNISR, BTG2, S100A16, LONRF2, TIPARP, LRP2, CTNNB1, DIPK1B, AFAP1L2, GALNT12, NFKBIA, ZMYND11, FUS, BPTF, TMT1A, PURA, TXNIP, PIM1, PDCD5, SNX25, VSIG2, IL32, PRDM2, ELF3, SLC5A3, CERS2, ITGA3, PRSS22, BAG3, CHKA, TMEM98, SERPING1, GDF15, UQCRQ, MTHFD2, PDE5A, LPCAT2, RAB34, HLA-DRB5, DUSP1, NUMA1, NPC2, AREG, EPC1, ECI1, BRD2, ENTPD1, PKP4, PCBP2, ST6GAL2, IGFBP7, NDUFS8, CALR, LMO3, SDC1, OBSL1, MRC2, DUSP10, ZNF486, RSRP1, DNAJB1, KMT5B, ABHD14A, PPP1R14C, SPTAN1, IER2, DYNLT1, DCSTAMP, FLRT3, TGFBR1, C19orf33, SSBP4, RGL3, ALOX15B, CIRBP, CCNL1, GCC2, SELENOF, UPP1, NCOA7, DCBLD2, CCND2, PLP2, CTXN1, REXO2, GUK1, UQCR11, SCX, HNRNPA0, TAF10, ANXA2, SLC25A5, FOSB, DUSP6, HNRNPD, VAT1, RPL18A, C1orf122, NPNT, MED13, CD74, CBX4, LAMB1, PSMB8, CRYAB, SHMT2, ZNF714, SRSF11, EPS8, FCGRT, SEMA3B, CLDN1, NKTR, IGFBP4, TTC3, ALDH1A1, TMT1B, CARNS1, RALGAPA2, PCYOX1, LRIG3, GSTM4, NDN, RPLP2, FAM3C, CHD4, CAST, POGZ, RBBP6, RRBP1, RPL36A, FHL1, SPEN, S100A10, KRT8, SSR2, RPL14, SH3BGRL3, PDZK1IP1, PDCD7, DBP, GLG1, APLP2, NKX2-1, BHLHE40, BST2, NOP10, PNRC1, MT1F, PLAUR, BEX3, BEX2, CDH6, CLU, KIAA2013, KIAA1217, FOXE1, COL1A1, SEC13, KIF22, MATN2, YAP1, HNRNPA2B1, ANXA11, PKM, CLEC2B, NAPSA, CPQ, SRSF3, RERE, TRIM28, SNCG, MTCH1, NDUFB9, CD55, N4BP2L2, NUPR1, ITPR2, GLIS3, FAF1, H1-10, MRPS15, ID2, MUC20, PRR15, ATP13A3, TMEM87A, CFI, RAB11B, HNRNPH3, UBL3, IFIT1, ARMCX6, COL8A1, LHPP, MICOS10, PFDN2, GOLGB1, HNRNPL, COX7A2, HMGA1, PMAIP1, REST, MAFB, PABPC1, PRDX5, SPINT2, MT-ND4L, FCGBP, TGFB1, LCN12, SHROOM4, HSPH1, TBX3, UQCR10, NUDT16L1, MCL1, TCTN3, FAM111A, DUOX1, CLPTM1L, CCDC80, APMAP, ZBED2, TENT5A, CACYBP, LIPG, CAVIN1, KCNJ2, BDH2, CD99, GOLGA8A, SIAE, MACC1, LDHA, UBE2M, CTNNAL1, YWHAB, JADE1, MYL9, CKS2, NELL2, CTSE, BLVRB, GPX3, CSRNP1, TNFAIP3, EIF4EBP1, NINJ1, KCNJ16, SLC26A7, RALA, STAT3, RAB27A, BAZ2B, SLC7A2, MT1X, CXCL14, SRRM2, AFF4, VAMP5, DNAJB4, IGFBP6, ECHDC2, TSPAN4, TIMP3, SLIT1, NFIB, TMEM238, CCN3, DUOXA1, NR4A1, MAL2, ITM2C, THBS1, LUC7L3, CLIC3, PCF11, MT-ND4, EGFR, HACD3, RAB11FIP1, KDELR2, RPS13, PPL, BIRC3, FAM177A1, JUNB, PLAU, RPL8, CHPT1, TRA2B, S100A11, DIO2, CD44, UBE2S, ACTB, MAT2A, NMB, SNX5, SMARCA2, GXYLT2, MAZ, GCSH, PCP4, MYLIP, SLIT3, BEX4, SNTB2, DSC2, LBH, SERGEF, CCND1, TMEM245, APOC1, EFEMP1, ID4, PIM3, CD81, ACAA2, SCG5, RPL11, TMEM265, RDH5, CADM1

Column: 41467_2024_45366_MOESM6_ESM.xlsx-Supple_Fig1g-gene_name
Genes (383): TYMP, SAT1, RPE65, PNLIP, ACO2, ACSM5, POLR3B, DGKZ, AGPAT1, ACACA, DGKD, OTC, POLA2, PCCB, POLR3G, GNMT, CYP26A1, AKR1B1, UGT1A9, ALAS1, LDHD, GLYCTK, UGT2B10, GPAT2, BHMT, POLR3GL, NOS2, MTHFD2, PC, POLD4, GAMT, HAGHL, NT5C, NME5, AMD1, DAO, LDHAL6A, PNLIPRP1, LRAT, MDH2, ADH4, CKM, HMGCS1, NT5C3A, UGT1A8, NME7, ABAT, UGT2B28, ADH1B, CYP3A5, POLD1, SUCLG1, ALDH7A1, GATM, NOS3, PYCR3, HIBCH, LAP3, CPT1C, TYMS, ACSM4, DGAT2, ENTPD8, PSAT1, HYI, GLUD2, DCTD, CPS1, CANT1, GLO1, POLE4, MLYCD, GPAT4, ALDH3A2, POLA1, NME2, POLR3H, UPRT, GCAT, NT5C1B, AGXT2, TXNRD2, UGT1A1, BDH2, SMS, DLD, ACADL, ACSL4, ACSM2A, ADH1C, PSPH, POLR1D, PDHA1, AOC3, NOS1, MTHFD1L, HAO1, GOT1, POLR2B, NT5M, DGKI, DHRS3, AOC2, ALDH18A1, SHMT2, AZIN2, CYP3A4, UGT1A7, GLUL, UGT2B4, MCEE, ACSM3, PKLR, DGKG, RDH10, PDHA2, UGT2A3, PIPOX, POLR2J, MTHFD1, ALAS2, ACADS, POLR2C, MTHFD2L, ENTPD6, EHHADH, ALDH1B1, POLE, CYP1A2, NT5C1A, ACSL1, MGLL, PCK2, DHODH, UCK2, PNPT1, ARG2, ACADM, GPAM, POLR2F, CYP26B1, CDA, L2HGDH, ACACB, POLE3, UPP1, GLDC, POLR2E, ACSS2, UGT2B15, GLS, GLUD1, SHMT1, CYP2B6, ENTPD4, CYP1A1, UGDH, LIPF, UPP2, ODC1, ENTPD3, ACSS1, POLR1C, CYP3A43, AGPAT2, LIPG, NME4, RDH8, NME1, ACYP2, DLAT, ADH7, ALDH5A1, HADH, PRODH2, LCLAT1, UCK1, ALDH1A1, GLA, NUDT2, AMT, UPB1, DGKH, TXNRD1, UGT2B17, SRM, DTYMK, ITPA, PRODH, CNDP1, RDH11, UGT1A10, PLPP3, CS, ADH1A, UCKL1, POLR2D, PDHB, RRM2, P4HA2, LPL, NT5E, OXCT2, SAT2, ENTPD5, MIOX, UMPS, CYP26C1, DMGDH, LDHC, DPYD, GOT2, NT5C2, CHDH, UGT2A1, POLR3F, ACAA1, DGKQ, ECI1, POLR2A, POLR1B, AFMID, HAGH, ECI2, UGT2B7, AKR1B10, UGT1A3, POLR2G, POLR1E, P4HA1, GK2, GPAT3, ACSS3, CBS, DHRS4L2, ACOX1, GCDH, ACOT12, ME3, BDH1, ALDH6A1, TK1, POLR2J3, POLR3D, DHRS9, ENTPD1, TKFC, GAD1, CYP2C9, AWAT2, UGT1A5, AGXT, OAT, ECHS1, ACOX3, ADH5, UGT1A4, CTPS2, UGT1A6, SUCLA2, RRM1, HMGCS2, CEL, HAO2, CYP2C18, SARDH, CTH, POLR2K, CYP2C19, CYP2A6, ACSL6, AOC1, CAD, HMGCL, MAOB, ASL, NME1-NME2, ACAT1, PNPLA4, DGKE, PLPP1, RDH16, HADHB, PCK1, GK, POLD2, CPT1B, CMPK1, MDH1, PCCA, ALDH1A2, ACYP1, GLS2, DGKB, ME2, ACADSB, DPYS, DGAT1, POLD3, GRHPR, AGMAT, PRIM2, RRM2B, POLR3C, NME6, ALDH2, PGP, ACAA2, BCO1, TK2, POLE2, CTPS1, SUCLG2, AKR1A1, SDS, AGK, CYP2A13, P4HA3, LDHAL6B, ACSM1, ACAT2, ALDH4A1, ACO1, NME3, RETSAT, ACSL3, CKMT1B, GAD2, CYP2C8, ARG1, CKB, CKMT1A, RDH12, PKM, DHRS4, PHGDH, UGT2B11, HADHA, DCK, AK3, AGPAT4, POLR2H, CKMT2, LDHB, POLR2I, PNPLA3, PYCR2, POLR3K, ACSL5, DUT, ME1, AACS, POLR3A, PLPP2, AGPAT3, CYP2A7, ADH6, MBOAT2, ASS1, POLR2J2, OXCT1, ALDH9A1, PRIM1, POLR1A, POLR2L, MBOAT1, RDH5, CYP4A11, NAGS, LDHA, PNP, MAOA, CMPK2, LIPC, ACADVL, CPT1A, CYP3A7, ACY1, CYP4A22, PYCR1, SRR, DGKA, CPT2

Column: 41467_2024_45366_MOESM6_ESM.xlsx-Supple_Fig2-Supple_Fig2a
Genes (21): FOLR2, FOLR1, PSPH, SLC1A5, MTHFD2L, SFXN2, SHMT2, SFXN3, PSAT1, FOLH1, MTHFD2, ALDH1L1, ALDH1L2, MTHFD1, SFXN1, SLC1A4, MTHFR, SHMT1, MTHFD1L, PHGDH, TYMS
